Paper: PMC7113842
Gene lists read by software from the paper's tables and supplementary files (Rummagene). Names were converted to human gene symbols, whatever the organism studied; row order is not kept.

Column: mmc3.xlsx-Anderson39_LTBI-original_Anderson42
Caption: Supplementary appendix 3
Genes (33): DGCR6 SIVA1 ALKBH7 MFGE8 DEFA3 NOG JADE1 APOL6 TGIF1 DNAJC30 DEFA1B U2AF1L4 PASK GBP6 NME3 CLIP1 KLHL28 LCMT1 CRIP2 LRRN3 GBP5 LGTN PAQR7 FBLN5 RAP1A ACTA2 CARD16 NDRG2 GNG3 E4F1 DEFA1 UBA52 IMPDH2

Column: mmc3.xlsx-Anderson39_LTBI-updates
Caption: Supplementary appendix 3
Genes (6): LRRC26 LKAAEAR1 THEM6 JADE1 YBEY VPS51

Column: mmc3.xlsx-Anderson39_LTBI-final_Anderson39_LTBI
Caption: Supplementary appendix 3
Genes (38): U2AF1L4 KLHL28 PAQR7 DEFA3 ALKBH7 YBEY GBP5 THEM6 JADE1 PASK DNAJC30 LKAAEAR1 ACTA2 DEFA1B GNG3 GBP6 NDRG2 LRRC26 CARD16 DGCR6 CRIP2 RAP1A DEFA1 CLIP1 LRRN3 TGIF1 NME3 EIF2D NOG UBA52 E4F1 MFGE8 APOL6 FBLN5 LCMT1 IMPDH2 VPS51 SIVA1

Column: mmc3.xlsx-Anderson39_OD-original_Anderson51
Caption: Supplementary appendix 3
Genes (36): TPST1 GRAMD1B HPSE CEACAM1 GBP6 VAMP5 MYOF GBP5 DEFA1 ALDH1A1 C1QB CDKN1C CD226 SCGB3A1 OSBPL10 TNFRSF17 CAST JUP SIGLEC14 F2RL1 KIFC3 CYB561 SPICE1 KLHDC8B KREMEN1 FRMD3 ZBED2 SMARCD3 KCNJ15 HLA-DRB1 ALAS2 GBP3 SEMA6B CD79A PDCD1LG2 HLA-DRB5

Column: mmc3.xlsx-Anderson39_OD-final_Anderson39_OD
Caption: Supplementary appendix 3
Genes (37): F2RL1 OSBPL10 SPICE1 GRAMD1B CDKN1C GBP6 PDCD1LG2 CD226 SEMA6B ALDH1A1 C1QB MYOF CD79A ALAS2 ZBED2 HLA-DRB5 GBP5 KLHDC8B SIGLEC14 GBP3 JUP TNFRSF17 KREMEN1 TPST1 KIFC3 CYB561 CAST KCNJ15 VAMP5 HPSE SCGB3A1 FRMD3 DEFA1 SMARCD3 HLA-DRB1 LAMP5 CEACAM1

Column: mmc3.xlsx-Duffy10-original_Duffy10; mmc3.xlsx-Duffy10-final_Duffy10
Caption: Supplementary appendix 3
Genes (9): CD160 C1QB GBP6 CD40LG CD36 LAG3 ZDHHC19 ID3 CERKL

Column: mmc3.xlsx-Gjoen8-original_Gjoen8
Caption: Supplementary appendix 3
Genes (6): NOD2 TNIP1 KIF1B MMP9 GBP5 CD3E

Column: mmc3.xlsx-Gjoen8-final_Gjoen8
Caption: Supplementary appendix 3
Genes (8): TNIP1 MMP9 NOD2 CD3E GBP5 KIF1B IFITM3 IFITM1

Column: mmc3.xlsx-Huang11-original_Huang13
Caption: Supplementary appendix 3
Genes (10): ARHGAP33 BHLHE40 AIM2 APP PAGR1 SIGLEC10 MEF2D NUGGC RIPOR1 C1QB

Column: mmc3.xlsx-Huang11-final_Huang11
Caption: Supplementary appendix 3
Genes (11): AIM2 PAGR1 BHLHE40 APP MEF2D C1QB NUGGC ARHGAP33 SIGLEC10 RIPOR1 UVSSA

Column: mmc3.xlsx-Kaforou25-original_Kaforou27
Caption: Supplementary appendix 3
Genes (21): MPO CD79A GNG7 VAMP5 CXCR5 GBP6 C5 S100A8 FLVCR2 FCGR1A C1QC GAS6 ZNF296 DUSP3 CD79B SMARCD3 ANKRD22 CCR6 C1QB LHFPL2 FAM20A

Column: mmc3.xlsx-Kaforou25-final_Kaforou25
Caption: Supplementary appendix 3
Genes (22): C5 C1QC DUSP3 SMARCD3 ANKRD22 C1QB CD79B FCGR1A FAM20A GBP6 MPO ZNF296 LHFPL2 GAS6 CXCR5 VAMP5 CCR6 GNG7 FLVCR2 GASK1B S100A8 CD79A

Column: mmc3.xlsx-Kaforou39-original_Kaforou44
Caption: Supplementary appendix 3
Genes (31): DESI1 PDK4 GJA9 HM13 BTN3A1 IMPA2 DNAI7 CYB561 EBF1 SERPING1 AAK1 MAP7 LHFPL2 DUSP3 RNF19A GBP6 CALML4 PRDM1 CREB5 ARG1 RBM12B CERKL MAK ORM1 ALDH1A1 CD74 HLA-DPB1 VPREB3 PGA5 UGP2 TMCC1

Column: mmc3.xlsx-Kaforou39-final_Kaforou39
Caption: Supplementary appendix 3
Genes (34): ORM1 CERKL DUSP3 PGA5 GPCPD1 CYB561 PRDM1 CALML4 BTN3A1 UGP2 HLA-DPB1 TMCC1 ZSWIM8 EBF1 HM13 MAP7 LHFPL2 RNF19A VPREB3 DESI1 AAK1 C19orf12 GJA9 SERPING1 IMPA2 MAK GBP6 ARG1 DNAI7 CREB5 ALDH1A1 RBM12B CD74 PDK4

Column: mmc3.xlsx-Kaforou45-original_Kaforou53; mmc3.xlsx-Kaforou45-final_Kaforou45
Caption: Supplementary appendix 3
Genes (40): CREG1 POLB DEFA3 DEFA1B TMCC1 CREB5 BLK PGA5 BTN3A1 HEY1 GNG7 ALDH1A1 DUSP3 FZD2 SIGLEC11 SPIB ANKRD22 CYB561 VPS13B FCGR1A DNAI7 GAS6 DESI1 IL15 CALHM6 UHMK1 COL9A2 DEFA1 CD74 OSBPL10 VPREB3 IFI27L2 MAP7 GBP6 CALML4 UGP2 GBP5 CXCR5 LHFPL2 EBF1

Column: mmc3.xlsx-Penn-Nicholson6-original_Penn-Nicholson6; mmc3.xlsx-Penn-Nicholson6-final_Penn-Nicholson6
Caption: Supplementary appendix 3
Genes (5): SDR39U1 SERPING1 TUBGCP6 GBP2 TRMT2A

Column: mmc3.xlsx-Qian17-original_Qian17; mmc3.xlsx-Qian17-final_Qian17
Caption: Supplementary appendix 3
Genes (17): MOV10 HLA-DMB OAS1 HLA-DMA WDFY1 HERC5 GCH1 SCARB2 PARP9 ISG20 SAMD9 PSMB9 MT2A GBP1 IFITM3 STAT1 PLAAT4

Column: mmc3.xlsx-Rajan5-original_Rajan5; mmc3.xlsx-Rajan5-final_Rajan5
Caption: Supplementary appendix 3
Genes (5): ACTA2 GYG1 GBP6 MTRF1L RABL2A

Column: mmc3.xlsx-Roe5-original_Roe5; mmc3.xlsx-Roe5-final_Roe5
Caption: Supplementary appendix 3
Genes (5): JCHAIN BATF2 HP CD177 CLC

Column: mmc3.xlsx-Singhania20-original_Singhania20; mmc3.xlsx-Singhania20-final_Singhania20
Caption: Supplementary appendix 3
Genes (20): ARHGEF9 BMAL2 PAIP2B ICAM1 USP54 SCARF1 SMYD5 BACH2 COL4A4 KCNC4 LIMK1 BDH1 TRIM47 CCDC120 TRAF4 VEGFB APOL4 TMEM25 SPHK1 CTSB

Column: mmc3.xlsx-Walter46-original_Walter51; mmc3.xlsx-Walter46-final_Walter46
Caption: Supplementary appendix 3
Genes (46): ANKS3 TMED7 ARHGEF19 SETD6 H4C11 LNX2 EIF4E3 SPINT4 SMS SLC35D4 FCGR1A GRB10 SPATA22 HSD17B3 SLC25A38 FCN1 LAMP5 PDXP VAMP5 GBP2 STOML2 SOWAHD CUEDC2 KLHL25 WRAP53 DHRS9 PTTG2 NOVA1 FGB KAT5 EEF2KMT CYBB CCR2 EPHA4 TFEC JAK2 KREMEN1 H4C12 HORMAD1 TBC1D2 FAM151B SLC16A2 TCTN3 SMAD4 SSX1 C1QB

Column: mmc3.xlsx-Walter32-original_Walter47; mmc3.xlsx-Walter32-final_Walter32
Caption: Supplementary appendix 3
Genes (31): LIPN CHFR TAPBPL TENT4B HLA-F CDKN2A TEC BTBD9 LINGO2 CLEC7A PLCXD2 CWH43 CYB561 INHBE FCGR2B PRDM1 IER3 SNRPD2 OR9Q1 FAT4 MTHFD1L CCNA1 C19orf25 HSPE1 TAS2R39 MAP6D1 HECW1 HLA-G GBP5 USP17L2 PGM5

Column: mmc3.xlsx-Walter101-original_Walter119; mmc3.xlsx-Walter101-final_Walter101
Caption: Supplementary appendix 3
Genes (101): MFGE8 SCARF1 FGL2 CALHM4 IK CYP2F1 SEMA3D IMMP1L ARHGEF19 OR10G8 PTTG2 PDCD1LG2 IL9R PLEKHG4 SMS GATM RGCC FGF14 NRG1 NOVA1 MYEOV GLIPR1 SFR1 CD46 HFE SLC6A12 ANKRD44 PSMB10 DHRS9 C15orf61 MYOZ3 LHFPL3 RBM25 NFU1 EPS8L2 LAIR2 KRTAP10-12 MAB21L4 EPHA3 NOTCH4 LIMK1 PHEX SLC16A2 TAPBPL DBNDD2 GBP5 IL5RA NRXN1 GBP6 ATP6V1G2 UAP1L1 FAM91A1 TENT4B C19orf25 SPDYA GBP2 TCAF2 SSX1 MORC1 SFTPC TFAM ZNF329 TAS2R39 TMED7 ALS2 CISD1 SLC12A4 DEFB113 GPRASP2 ADAMTS4 TBC1D5 PRDM1 CTSS ATP6V0A1 FANCE DNAJB1 TMEM200A SOWAHD GET4 BOK DZIP1 ANO2 LAMP5 POLB HASPIN ARL9 KCNJ13 CWH43 TUBB8 MTHFD1L CCNA1 HLA-G IQUB KRT26 LIPN LCE1E H4C14 TM4SF18 ELFN1 HLA-A SLC35D4

Column: mmc3.xlsx-Walter101-updates
Caption: Supplementary appendix 3
Genes (10): HASPIN MAB21L4 CALHM4 RGCC SLC35D4 TENT4B SFR1 LAMP5 SOWAHD TCAF2

Column: mmc3.xlsx-Zak16-original_Zak16; mmc3.xlsx-Zak16-final_Zak16
Caption: Supplementary appendix 3
Genes (14): ANKRD22 TRAFD1 GBP2 APOL1 SCARF1 GBP1 FCGR1A ETV7 SERPING1 BATF2 GBP5 TAP1 STAT1 GBP4
